Paper: PMC4121339
Source: Rummagene, which extracts columns of genes from supplementary tables. Genes are given as human symbols even where the study used another organism, and not in the table's order.

Column: onci-3-e29256.nxml--Marker
Caption: IFN-α2, GM-CSF, M-CSF, SCF, TNFβ, TRAIL in both MSS and MSI CRC protein samples (**Table 2**)  Table 2. Differential expression of cytokines, chemokines, and growth factors in MSS and MSS colorectal cancersMeanCCL5CXCL8CXCL9IL1-βCXCL10IL-16CXCL1MIFIL-1raCCL4LIFCCL3IFNγIL-18HGFIL-13IL-1αβFGFIL-12p40CCL11GM-CSFIL-7CXCL12CCL7CCL27TNFβSCFIL-12p70SCFGβCCL2βNGFIL-10IL-17IL-6IL-3IFNα2PDGFbbIL-2TRAILVEGFIL-2RαTNFαG-CSFIL-9M-CSFIL-4IL-15IL-5
Genes (31): CCL11 CCL2 CCL27 CCL3 CCL4 CCL5 CCL7 CXCL1 CXCL10 CXCL12 CXCL8 CXCL9 HGF IL10 IL13 IL15 IL17A IL18 IL1RN IL2 IL3 IL4 IL5 IL6 IL7 IL9 KITLG LIF MIF TNFSF10 VEGFA

Column: onci-3-e29256.nxml--Unnamed_0
Genes (10): CCL5 CD68 CD8A CXCL1 CXCL10 CXCL8 CXCL9 IL1RN MIF TBX21
